Paper: PMC8429934
Gene lists read by software from the paper's tables and supplementary files (Rummagene). Names were converted to human gene symbols, whatever the organism studied; row order is not kept.

Column: Table_1.xlsx-S3-Table-S3_Differentially_expressed_genes_of_ICI-clusters_in_the_TCGA_cohort
Caption: The original contributions presented in the study are included in the article/**Supplementary Material**  Click here for additional data file
Genes (16): TFF1, AGR3, CXCL14, SCGB1D2, MMP1, TFAP2B, SCUBE2, PIP, SPP1, ADH1B, CCL19, MMP9, CPA3, C7, SCGB2A2, ACKR1

Column: Table_1.xlsx-S3-Unnamed_8
Caption: The original contributions presented in the study are included in the article/**Supplementary Material**  Click here for additional data file
Genes (38): MS4A1, SIT1, CD27, CD19, GZMA, SPP1, SH2D1A, CCL5, GZMB, IDO1, CCL19, FDCSP, SLAMF7, IL2RG, CD3E, GZMK, SLAMF6, SELL, CXCR3, CCL21, NKG7, IGLL5, GZMH, CXCL9, NCOR2, CD3D, TNFRSF17, CD2, CTSW, PLA2G2D, LTB, CD79A, CXCL13, CD8A, LCK, MZB1, CCR7, GZMM

Column: Table_1.xlsx-S3-Unnamed_16
Caption: The original contributions presented in the study are included in the article/**Supplementary Material**  Click here for additional data file
Genes (18): PLA2G2D, GZMB, CXCL13, TFF1, PIP, CXCL9, SCUBE2, IDO1, SCGB1D2, MMP9, ANKRD30A, FDCSP, AGR3, AGR2, SCGB2A2, ESR1, BMPR1B, PGR

Column: Table_1.xlsx-S4-Table-S4_ICI_signature_genes_A_and_B
Caption: The original contributions presented in the study are included in the article/**Supplementary Material**  Click here for additional data file
Genes (57): CD27, ADH1B, TFAP2B, GZMH, MZB1, C7, GZMM, PGR, CXCL13, CCL21, MMP1, AGR2, CCL5, SH2D1A, CXCL9, ANKRD30A, TNFRSF17, PLA2G2D, SIT1, FDCSP, ACKR1, PIP, GZMA, IDO1, SELL, SCGB2A2, SPP1, CD19, CXCL14, CD3D, CD3E, BMPR1B, IGLL5, IL2RG, GZMK, MMP9, NCOR2, CD79A, SLAMF6, GZMB, LTB, MS4A1, LCK, CCL19, CD8A, CTSW, CXCR3, AGR3, NKG7, SCGB1D2, TFF1, CD2, CCR7, SCUBE2, CPA3, SLAMF7, ESR1
